Paper: PMC13672073
Source: Rummagene, which extracts columns of genes from supplementary tables. Genes are given as human symbols even where the study used another organism, and not in the table's order.

Column: 41594_2026_1877_MOESM4_ESM.xlsx-Fig1-G-Sequence_coverage_over_the_kinases_detected_in_the_proteome_library
Genes (350): AAK1 ABL1 ABL2 ABR ACTR2 ACVR1 ACVR1B ADCK1 ADCK2 ADCK5 AKT1 AKT2 AKT3 ALK ARAF ATM ATR AURKB AURKC AXL BAZ1A BAZ1B BCKDK BCR BLK BLVRA BMP2K BMPR1A BMPR1B BMPR2 BMX BRAF BRD2 BRD3 BRD4 BRDT BRSK1 BRSK2 BTK BUB1 BUB1B CAMKV CASK CDC42BPG CDC7 CDK10 CDK11A CDK12 CDK14 CDK15 CDK16 CDK17 CDK18 CDK2 CDK20 CDK4 CDK5 CDK6 CDK7 CDK8 CDK9 CDKL1 CDKL5 CHEK1 CHEK2 CILK1 CIT CLK1 CLK2 CLK3 CLK4 COQ8A COQ8B CSF1R CSK CSNK1A1 CSNK1G2 DAPK1 DAPK2 DAPK3 DCLK1 DCLK2 DCLK3 DDR1 DDR2 DYRK1A DYRK1B DYRK2 EGFR EIF2AK1 EIF2AK2 EIF2AK3 EIF2AK4 ERN1 FASTK FER FES FGFR1 FGFR2 FGFR3 FGFR4 FGR FLT1 FLT3 FLT4 FRK FYN GAK GCK GRK2 GRK3 GRK4 GRK5 GRK6 GSK3A GSK3B HCK HIPK1 HIPK2 HIPK3 HIPK4 HUNK IGF1R ILK INSR INSRR IRAK1 IRAK2 IRAK3 IRAK4 ITK JAK1 JAK2 JAK3 KDR KIT KSR1 LATS1 LATS2 LCK LIMK1 LIMK2 LMTK1 LMTK2 LRRK1 LRRK2 LYN MAP2K1 MAP2K2 MAP2K3 MAP2K4 MAP2K5 MAP2K6 MAP2K7 MAP3K1 MAP3K10 MAP3K11 MAP3K2 MAP3K20 MAP3K21 MAP3K3 MAP3K4 MAP3K5 MAP3K6 MAP3K7 MAP3K9 MAP4K1 MAP4K4 MAP4K5 MAPK10 MAPK8 MAPK9 MAPKAPK2 MAPKAPK3 MAPKAPK5 MARK1 MARK2 MARK3 MARK4 MAST1 MAST2 MAST3 MAST4 MASTL MATK MELK MERTK MET MINK1 MKNK1 MKNK2 MLKL MST1 MST1R MTOR MUSK MYLK MYLK3 MYO3A MYO3B MYT1 NEK1 NEK11 NEK2 NEK3 NEK4 NEK6 NEK7 NEK8 NEK9 NIM1K NLK NPR1 NPR2 NRBP1 NRBP2 NRK NTRK1 NTRK3 OSR1 PAK1 PAK2 PAK3 PAK4 PAK5 PAK6 PAN3 PASK PBK PDIK1L PDK1 PDK2 PIK3R4 PIM1 PIM2 PINK1 PKD1 PKD2 PKN1 PKN2 PKN3 PLK1 PLK2 PLK3 PLK4 PRKAA1 PRKAA2 PRKACG PRKDC PRKG1 PRKG2 PRKX PSKH1 PTK2 PTK2B PTK6 PTK7 RAF1 RET RIOK1 RIOK2 RIOK3 RIPK1 RIPK2 RIPK3 RIPK4 ROCK1 ROCK2 ROR1 ROR2 ROS1 RPS6KA1 RPS6KA2 RPS6KA3 RPS6KA4 RPS6KA5 RPS6KA6 RPS6KB2 RPS6KC1 RYK SBK1 SCYL1 SCYL2 SCYL3 SGK1 SGK2 SGK3 SIK2 SIK3 SLK SMG1 SNRK SPEG SRC SRPK1 SRPK2 SRPK3 STK10 STK11 STK16 STK17A STK17B STK24 STK25 STK26 STK3 STK32A STK32C STK33 STK35 STK38L STK40 STRADA STRADB STYK1 SYK TAF1 TAF1L TAOK2 TBCK TBK1 TEC TEK TESK1 TESK2 TIE1 TLK1 TLK2 TNIK TNK1 TNK2 TP53RK TRRAP TSSK4 TTBK1 TTBK2 TTK TTN TYK2 TYRO3 UHMK1 ULK1 ULK2 ULK3 ULK4 VRK1 VRK2 VRK3 WHR1 ZAP70

Column: 41594_2026_1877_MOESM8_ESM.xlsx-Fig5_G-Unnamed_1
Genes (278): AAK1 ABL1 ABL2 ACVR1 AKT1 AKT2 AKT3 ALK ALPK3 ARAF ATM ATR AURKA AURKB AURKC AXL BLK BMP2K BMPR2 BMX BRAF BRSK1 BRSK2 BTK BUB1 BUB1B CDC42BPA CDC42BPB CDC7 CDK1 CDK10 CDK12 CDK13 CDK14 CDK15 CDK16 CDK17 CDK18 CDK19 CDK2 CDK3 CDK4 CDK5 CDK6 CDK7 CDK8 CDK9 CDKL1 CDKL2 CDKL5 CHEK1 CHEK2 CHUK CILK1 CLK1 CLK2 CLK3 CLK4 CSK DAPK1 DAPK2 DAPK3 DCLK1 DCLK2 DDR1 DDR2 DUS1L DUS4L DYRK2 DYRK3 DYRK4 EGFR EPHA1 EPHA2 EPHA3 EPHA4 EPHA5 EPHA6 EPHA7 EPHA8 EPHB1 EPHB2 EPHB3 EPHB4 ERBB2 ERBB4 ERN1 ERN2 FAM20C FER FES FGFR1 FGFR2 FGFR3 FGFR4 FGR FLT3 FRK FYN GAK GRK4 GRK5 GRK6 GRK7 GSK3A GSK3B HCK HIPK1 HIPK2 HIPK3 HIPK4 HUNK IGF1R IKBKB IKBKE INSR INSRR IRAK1 IRAK4 ITK JAK1 JAK2 JAK3 KIT LATS1 LATS2 LCK LIMK1 LRRK2 LTK LYN MAK MAP3K20 MAPK1 MAPK3 MARK1 MARK2 MARK3 MARK4 MASTL MATK MELK MERTK MET MINK1 MKNK1 MKNK2 MOK MOS MST1R MTOR MUSK MYLK2 MYLK4 MYO3A MYO3B NEK1 NEK11 NEK2 NEK3 NEK4 NEK5 NEK6 NEK7 NEK8 NEK9 NIM1K NLK NTRK1 NTRK2 NTRK3 NUAK1 NUAK2 OXSR1 PAK1 PAK2 PAK3 PAK4 PAK5 PAK6 PASK PBK PDPK1 PHKG1 PHKG2 PIM1 PIM2 PIM3 PINK1 PKN1 PKN2 PKN3 PLK1 PLK2 PLK3 PLK4 PPM1D PPP1CA PPP2R1A PRKDC PRKX PTK2 PTK2B PTK6 PTPRE RAF1 RET RIPK1 RIPK2 RIPK3 RIPK4 ROCK1 ROCK2 ROS1 SBK1 SGK1 SGK2 SGK3 SIK1 SIK2 SIK3 SLC12A7 SLK SMG1 SNRK SPHK2 SRC SRMS SRPK1 SRPK2 SRPK3 STK10 STK11 STK16 STK24 STK25 STK26 STK3 STK33 STK38 STK39 STK4 TAOK1 TAOK2 TAOK3 TBK1 TEC TEK TLK1 TLK2 TNIK TNK1 TNK2 TP53RK TRPM6 TRPM7 TSSK1B TSSK2 TSSK3 TSSK4 TSSK6 TTBK1 TTBK2 TTK TXK TYK2 TYRO3 UHMK1 ULK1 ULK2 ULK3 VRK1 VRK2 WNK1 WNK2 WNK3 WNK4 ZAP70

Column: 41594_2026_1877_MOESM9_ESM.xlsx-Fig6_A-Unnamed_1
Genes (456): AAK1 ABL1 ABL2 ACP1 ACVR1 ADCK1 ADCK2 ADCK5 AKT1 AKT2 AKT3 ALK ALPK1 ALPK2 ALPK3 ARAF ATM ATR AURKA AURKB AURKC AXL BCR BDP1 BLK BMP2K BMPR2 BMX BRAF BRD4 BRSK1 BRSK2 BTK BUB1 BUB1B CAMKV CDC14A CDC14B CDC25A CDC25B CDC25C CDC42BPA CDC42BPB CDC42BPG CDC7 CDK1 CDK10 CDK12 CDK13 CDK14 CDK15 CDK16 CDK17 CDK18 CDK19 CDK2 CDK20 CDK3 CDK4 CDK5 CDK6 CDK7 CDK8 CDK9 CDKL1 CDKL2 CDKL5 CDKN3 CDS1 CHEK1 CHEK2 CHUK CIITA CILK1 CKB CLK1 CLK2 CLK3 CLK4 CSF1R CSK CSNK2B CTDP1 CTDSP1 CTDSP2 CTDSPL CYC1 DAPK1 DAPK2 DAPK3 DCAF1 DCLK1 DCLK2 DCLK3 DDR1 DDR2 DMPK DUS1L DUS2 DUS3L DUS4L DYRK2 DYRK3 DYRK4 EGFR EPHA1 EPHA2 EPHA3 EPHA4 EPHA5 EPHA6 EPHA7 EPHA8 EPHB1 EPHB2 EPHB3 EPHB4 EPHB6 EPM2A ERBB2 ERBB3 ERBB4 ERN1 ERN2 FAM20C FER FES FGFR1 FGFR2 FGFR3 FGFR4 FGR FLG FLT3 FRK FYN GAK GRK4 GRK5 GRK6 GRK7 GSK3A GSK3B GTF2F1 HCK HIPK1 HIPK2 HIPK3 HIPK4 HUNK IGF1R IKBKB IKBKE ILK ILKAP INSR INSRR IRAK1 IRAK2 IRAK3 IRAK4 ITGAL ITGAM ITK JAK1 JAK2 JAK3 KALRN KIT KSR1 LATS1 LATS2 LCK LIMK1 LIMK2 LMTK1 LMTK2 LRRK1 LRRK2 LTK LYN MAK MAP3K20 MAPK1 MAPK3 MARK1 MARK2 MARK3 MARK4 MAST1 MAST2 MAST3 MAST4 MASTL MATK MELK MERTK MET MINK1 MKNK1 MKNK2 MLKL MOK MOS MST1 MST1R MTM1 MTMR1 MTMR2 MTMR3 MTMR4 MTMR6 MTMR7 MTMR8 MTMR9 MTOR MUSK MYLK MYLK2 MYLK3 MYLK4 MYO3A MYO3B NEK1 NEK11 NEK2 NEK3 NEK4 NEK5 NEK6 NEK7 NEK8 NEK9 NIM1K NLK NME1 NME2 NPM1 NPR1 NPR2 NRBP1 NRBP2 NRK NTRK1 NTRK2 NTRK3 NUAK1 NUAK2 OBSCN OSR1 OXSR1 PAK1 PAK2 PAK3 PAK4 PAK5 PAK6 PAN3 PASK PBK PDK1 PDK2 PDK3 PDK4 PDP1 PDP2 PDPK1 PEAK1 PFKFB3 PFKP PGK1 PHKA1 PHKG1 PHKG2 PIK3C2A PIK3CD PIK3R1 PIK3R5 PIM1 PIM2 PIM3 PINK1 PKD1 PKD2 PKDCC PKM PKN1 PKN2 PKN3 PLK1 PLK2 PLK3 PLK4 PPM1A PPM1B PPM1D PPM1E PPM1F PPM1G PPM1H PPM1J PPM1K PPM1L PPM1M PPP1CA PPP1CB PPP1CC PPP2CA PPP2CB PPP3CA PPP3CB PPP3CC PPP4C PPP5C PPTC7 PRKAB1 PRKAG2 PRKDC PRKX PTEN PTK2 PTK2B PTK6 PTK7 PTPA PTPN2 PTPRA PTPRB PTPRC PTPRD PTPRE PTPRF PTPRG PTPRH PTPRJ PTPRK PTPRM PTPRN PTPRO PTPRR PTPRS PTPRT PTPRU PXK RAF1 RET RIOK1 RIOK2 RIOK3 RIPK1 RIPK2 RIPK3 RIPK4 ROCK1 ROCK2 ROR1 ROR2 ROS1 RYK SBF1 SBK1 SCYL1 SCYL2 SCYL3 SGK1 SGK2 SGK3 SIK1 SIK2 SIK3 SLC12A7 SLK SMG1 SNRK SPEG SPHK2 SRC SRMS SRPK1 SRPK2 SRPK3 SSH1 SSH2 SSH3 STAR STK10 STK11 STK16 STK24 STK25 STK26 STK3 STK33 STK35 STK36 STK38 STK39 STK4 STK40 STYK1 STYX TAB1 TAF1 TAOK1 TAOK2 TAOK3 TBCK TBK1 TEC TEK TEP1 TESK1 TESK2 TIE1 TKT TLK1 TLK2 TNIK TNK1 TNK2 TNS2 TNS3 TP53RK TRIB1 TRIB2 TRIB3 TRIO TRPM6 TRPM7 TSSK1B TSSK2 TSSK3 TSSK4 TSSK6 TTBK1 TTBK2 TTK TXK TYK2 TYRO3 UBASH3B UHMK1 ULK1 ULK2 ULK3 ULK4 VRK1 VRK2 VRK3 WEE1 WHR1 WNK1 WNK2 WNK3 WNK4 ZAP70

Column: 41594_2026_1877_MOESM9_ESM.xlsx-Fig6_D-Unnamed_1
Genes (109): AAK1 ABL1 AKT1 ALK ATM AURKA BLK BMP2K BMPR2 BMX BRSK1 BRSK2 BUB1 CDK6 CDKL1 CHEK1 CHUK CLK2 CSF1R CSK CYC1 DAPK1 DCLK1 DCLK2 DDR1 EGFR EPHA3 EPHA4 EPHA6 EPHA7 EPHB3 EPHB4 ERBB2 ERBB4 ERN1 ERN2 FES FGFR1 FGFR3 FGR FLT3 GAK GRK6 HCK HIPK4 IGF1R IKBKB INSR INSRR IRAK4 ITK JAK2 LATS1 LCK LIMK1 LIMK2 LYN MAPK3 MARK2 MASTL MATK MELK MERTK MLKL MUSK MYLK3 NEK1 NEK3 NEK6 NEK9 NLK NPM1 NRBP1 NTRK1 PAK1 PAK3 PAK4 PASK PIM2 PKN3 PLK4 PRKDC PTK2 PTK2B ROCK2 ROS1 SGK1 SGK2 SGK3 SLK SNRK STK39 STK4 TAOK1 TAOK3 TBK1 TEC TEK TESK2 TIE1 TLK1 TLK2 TP53RK TTBK2 TXK TYK2 ULK2 VRK2 ZAP70

Column: 41594_2026_1877_MOESM11_ESM.xlsx-ExtDataFig7C-Unnamed_1
Genes (293): AAK1 ABL1 ABL2 ACVR1 AKT1 AKT2 AKT3 ALK ALPK3 ARAF ATM ATR AURKA AURKB AURKC AXL BLK BMP2K BMPR2 BMX BRAF BRSK1 BRSK2 BTK BUB1 BUB1B CDC42BPA CDC42BPB CDC7 CDK1 CDK10 CDK12 CDK13 CDK14 CDK15 CDK16 CDK17 CDK18 CDK19 CDK2 CDK3 CDK4 CDK5 CDK6 CDK7 CDK8 CDK9 CDKL1 CDKL2 CDKL5 CHEK1 CHEK2 CHUK CILK1 CLK1 CLK2 CLK3 CLK4 CSF1R CSK CSNK2B CTDSP1 CYC1 DAPK1 DAPK2 DAPK3 DCLK1 DCLK2 DDR1 DDR2 DUS1L DUS4L DYRK2 DYRK3 DYRK4 EGFR EPHA1 EPHA2 EPHA3 EPHA4 EPHA5 EPHA6 EPHA7 EPHA8 EPHB1 EPHB2 EPHB3 EPHB4 ERBB2 ERBB4 ERN1 ERN2 FAM20C FER FES FGFR1 FGFR2 FGFR3 FGFR4 FGR FLT3 FRK FYN GAK GRK4 GRK5 GRK6 GRK7 GSK3A GSK3B HCK HIPK1 HIPK2 HIPK3 HIPK4 HUNK IGF1R IKBKB IKBKE ILK INSR INSRR IRAK1 IRAK4 ITK JAK1 JAK2 JAK3 KIT LATS1 LATS2 LCK LIMK1 LRRK2 LTK LYN MAK MAP3K20 MAPK1 MAPK3 MARK1 MARK2 MARK3 MARK4 MAST2 MASTL MATK MELK MERTK MET MINK1 MKNK1 MKNK2 MOK MOS MST1R MTOR MUSK MYLK2 MYLK3 MYLK4 MYO3A MYO3B NEK1 NEK11 NEK2 NEK3 NEK4 NEK5 NEK6 NEK7 NEK8 NEK9 NIM1K NLK NTRK1 NTRK2 NTRK3 NUAK1 NUAK2 OXSR1 PAK1 PAK2 PAK3 PAK4 PAK5 PAK6 PASK PBK PDK1 PDK2 PDPK1 PGK1 PHKG1 PHKG2 PIK3R5 PIM1 PIM2 PIM3 PINK1 PKN1 PKN2 PKN3 PLK1 PLK2 PLK3 PLK4 PPM1A PPM1D PPP1CA PPP1CB PPP1R3A PPP2R1A PPP5C PRKDC PRKX PTK2 PTK2B PTK6 PTPRE RAF1 RET RIPK1 RIPK2 RIPK3 RIPK4 ROCK1 ROCK2 ROS1 SBK1 SGK1 SGK2 SGK3 SIK1 SIK2 SIK3 SLC12A7 SLK SMG1 SNRK SPHK2 SRC SRMS SRPK1 SRPK2 SRPK3 STK10 STK11 STK16 STK24 STK25 STK26 STK3 STK33 STK38 STK39 STK4 TAOK1 TAOK2 TAOK3 TBK1 TEC TEK TLK1 TLK2 TNIK TNK1 TNK2 TP53RK TRPM6 TRPM7 TSSK1B TSSK2 TSSK3 TSSK4 TSSK6 TTBK1 TTBK2 TTK TXK TYK2 TYRO3 UHMK1 ULK1 ULK2 ULK3 VRK1 VRK2 WNK1 WNK2 WNK3 WNK4 ZAP70

Column: 41594_2026_1877_MOESM11_ESM.xlsx-ExtDataFig7D-Unnamed_3
Genes (329): ABL1 ABL2 ACVR2A AKT1 AKT2 AKT3 ALK ARAF ATM ATR AURKA AURKB AURKC AXL BMPR1A BMPR1B BMPR2 BMX BRAF BRSK1 BRSK2 BTK BUB1 BUB1B CAMK1D CAMK2A CAMK2B CAMK2D CAMK2G CAMK4 CAMKK1 CAMKK2 CDC42BPA CDC7 CDK1 CDK12 CDK14 CDK16 CDK2 CDK3 CDK4 CDK5 CDK6 CDK7 CDK8 CDK9 CDKL5 CHEK1 CHEK2 CILK1 CLK1 CLK2 CLK3 CLK4 CSK CSNK1G1 CSNK1G2 CSNK1G3 CYC1 DAPK1 DAPK2 DAPK3 DCLK1 DCLK2 DDR1 DDR2 DMPK DSTYK DYRK1A DYRK1B DYRK2 DYRK3 DYRK4 EEF2K EGFR EIF2AK1 EIF2AK2 EIF2AK3 EIF2AK4 EPHA1 EPHA2 EPHA3 EPHA4 EPHA5 EPHA6 EPHA7 EPHA8 EPHB1 EPHB2 EPHB3 EPHB4 ERBB2 ERBB4 FER FES FGFR1 FGFR2 FGFR3 FGFR4 FGR FLT1 FLT3 FLT4 FRK FYN GRK1 GRK2 GRK3 GRK5 GRK6 GRK7 GSK3A GSK3B HASPIN HCK HIPK1 HIPK2 HIPK3 HIPK4 IGF1R ILK INSR INSRR IRAK1 IRAK4 ITK JAK1 JAK2 JAK3 KDR KIT LATS1 LATS2 LCK LIMK1 LIMK2 LRRK1 LRRK2 LTK LYN MAP2K1 MAP2K2 MAP2K3 MAP2K4 MAP2K5 MAP2K6 MAP2K7 MAP3K1 MAP3K10 MAP3K11 MAP3K13 MAP3K14 MAP3K2 MAP3K20 MAP3K3 MAP3K4 MAP3K5 MAP3K6 MAP3K7 MAP4K2 MAPK11 MAPK12 MAPK13 MAPK14 MAPKAPK2 MAPKAPK3 MAPKAPK5 MARK1 MARK2 MARK3 MARK4 MAST2 MELK MET MINK1 MKNK1 MKNK2 MOK MOS MST1R MTOR MUSK MYLK MYLK2 NEK1 NEK11 NEK2 NEK4 NEK6 NEK7 NEK9 NIM1K NLK NTRK1 NTRK2 NTRK3 NUAK1 NUAK2 OXSR1 PAK1 PAK2 PAK3 PAK4 PAK5 PAK6 PASK PBK PDGFRA PDGFRB PDK1 PDK2 PDK3 PDK4 PHKG1 PHKG2 PIK3C3 PIK3CG PIK3R5 PIM1 PIM2 PIM3 PINK1 PIP5K1C PKM PKMYT1 PKN1 PKN2 PKN3 PLK1 PLK2 PLK3 PLK4 PRKACA PRKACG PRKCA PRKCB PRKCD PRKCE PRKCG PRKCH PRKCI PRKCQ PRKCZ PRKD1 PRKD2 PRKD3 PRKG1 PRKG2 PRKX PTK2B PTK6 RAF1 RET RIPK2 RIPK3 ROCK1 ROCK2 ROR1 ROR2 ROS1 RPS6KA1 RPS6KA2 RPS6KA3 RPS6KA6 RPS6KB1 RPS6KB2 SGK1 SGK2 SGK3 SIK1 SIK2 SLK SMG1 SPHK2 SRC SRMS SRPK1 SRPK2 SRPK3 STK10 STK11 STK16 STK24 STK25 STK26 STK3 STK33 STK38 STK38L STK39 STK4 SYK TAOK1 TAOK2 TAOK3 TBK1 TEC TEK TESK1 TESK2 TGFBR1 TGFBR2 TLK1 TLK2 TNIK TNK1 TNK2 TNNI3K TRPM7 TSSK1B TSSK2 TTBK1 TTK TXK TYK2 TYRO3 ULK1 ULK2 ULK3 UNK VRK1 VRK2 WEE1 WNK1 WNK2 WNK3 WNK4 YES1 ZAP70

Column: 41594_2026_1877_MOESM13_ESM.xlsx-ExtDataFig10_CRISPR-Zscored_dependency_scores_from_DepMap_using_the_CRISPR_data; 41594_2026_1877_MOESM13_ESM.xlsx-ExtDataFig10_SiRNA-Zscored_dependency_scores_from_DepMap_using_the_SiRNA_data
Genes (22): ALK CDK13 CDK17 CDK4 CDK6 EPHA3 EPHA4 ERBB2 ERBB4 ERN1 FGFR3 FLT3 JAK1 JAK2 MAP3K1 MAPK1 MAPK8 NTRK1 PAK1 PTK2B SRC SYK
